Paper: PMC11331727
Gene lists read by software from the paper's tables and supplementary files (Rummagene). Names were converted to human gene symbols, whatever the organism studied; row order is not kept.

Column: BLOODA_ADV-2023-012409-mmc1.pdf-5-feature
Genes (11): CD52, CD74, CD79B, CYBA, ITM2B, JCHAIN, MS4A1, POU2F2, RALGPS2, SERF2, SYNE2
